Paper: PMC5141345
Source: Rummagene, which extracts columns of genes from supplementary tables. Genes are given as human symbols even where the study used another organism, and not in the table's order.

Column: ncomms13668-s4.xlsx-Data_S3-Unnamed_18
Caption: Supplementary Data 3Fusion Transcripts Identified by Comrad in Subjects C-9, C-12, and C-14
Genes (250): KLK3, CNDP1, ZNF787, BBX, ZNF395, RPL31, PRORP, MARCKSL1, CUX1, LRP5, TSFM, TNFAIP2, SMG5, ZDHHC16, CDC37, RAB4A, SPTBN2, CREB3L1, RNF19A, HAGH, EDN1, RPL3, PAQR6, MIA2, TRIM37, LYPD5, PPDPF, FSCN1, SDF4, WDR70, RAB38, EDF1, NLRP6, ABLIM2, CFAP44, CNTNAP2, SMARCC1, GPC6, KLHL27, NAA15, AR, CHAMP1, PDLIM5, H4C8, CEMIP2, FASN, ATP6V1B1, GATA2, ZNF615, KANSL1, DNAJC13, PRR4, RNASEH1, COBLL1, ADAM2, MS4A10, UBE2E3, LEO1, PICALM, CBR4, RPL26, ZNF3, PSPN, CPT1A, MRPL15, TMEM150C, ECHS1, NIT2, RPL11, STT3A, CPLX1, RBM33, ICA1, TIAM2, GDF7, SCAF8, RPL19, STRN, LRATD1, GALNT7, EIF3E, MAST2, STK39, EFL1, SERHL2, BASP1, ENO1, CCNI, LRRC37A2, RTN4, PDE7A, MICAL2, SLC23A2, RPL41, IFI6, SETD5, UBR2, EHBP1, CXADR, ANK3, PARL, VWA1, RPS27A, BTN2A2, SMC6, MICU2, PSMB1, RPS13, RPL36, ARPC1B, MYO9A, PPP1R1B, RACK1, NDRG1, SEPTIN11, ZNF765, ACTB, UTY, AP2A1, ACLY, AFMID, FSIP1, ZNF638, CIRBP, NBEAL1, TNRC6A, ERICH2, TSLIG2, ADAMTS17, SPDYA, RPS6, APLP2, GGPS1, AXIN1, ANP32B, TPD52, GTF3C1, SGSM2, CALR, GMDS, KDM4B, UEVLD, RPS11, ZNF285, ANHX, PCBP2, RPL39, RNF216, NUCKS1, PTPRK, PDZD8, PLOD1, MNX1, DPF2, DNMT3A, SEPTIN10, ATP8A1, HNRNPH1, ADRB2, SERF2, PPP3CA, TAX1BP1, STEAP2, MORF4L2, DEGS1, GPR107, SHC3, RPLP1, ADRM1, LLGL1, LHPP, BLNK, MON1B, SPAG16, MTARC1, PHPT1, YWHAZ, RPN1, TGIF1, TTC6, TFDP1, UQCC2, PLXNA4, LAPTM4A, CAB39, NUP205, ATP5PB, PDAP1, SLC4A4, ZNF561, RPL30, UBXN6, RER1, GABARAPL2, FBXW5, CCHCR1, GPC5, LYPLAL1, RPL13A, ERG, P4HA1, POU2F1, SEC63, SECISBP2L, POU5F1B, LRRFIP2, BTG1, MAPK9, PLPP3, SUPT7L, USP34, CHD6, ZNF207, ELL2, PIP5K1A, NR5A2, RALGPS2, WDR37, WWP1, KLK4, FGF3, DCAF4L1, NDUFB9, LYPLA1, BAIAP2L1, NUDT4, SDC1, PRPF19, YPEL2, TACSTD2, DNAH5, RPS18, DIP2A, BTAF1, RALGAPA1, KYAT1, NAA35, GOLM1, TIMM10, RDX, RFFL, PPP1R13B, LATS2, GNPTG, MIPOL1, DTNA, RGS12, PRSS23, BRCC3, P3H4

Column: ncomms13668-s4.xlsx-Data_S3-Unnamed_19
Caption: Supplementary Data 3Fusion Transcripts Identified by Comrad in Subjects C-9, C-12, and C-14
Genes (224): MKLN1, CYTH3, KLHL11, MAST2, FKBP7, DDX3X, PCNP, RAB38, TUSC3, LUC7L, ANTXR2, WDR55, FZD4, TRIM37, BZW2, EDF1, PLCB3, NAA35, KLHL27, SP100, ACLY, DCAF4L1, C1orf162, TSFM, PHPT1, ERICH2, B4GALT4, FNBP1, RPN1, MRPL33, BANK1, MTARC2, FRY, RAP1B, GTPBP4, GPC6, RPL26, NDFIP1, C8orf33, ALOX12B, PHLDB2, BMPR1B, PARD6G, TVP23C-CDRT4, CLMP, IL1RAPL2, ZNF639, TCEA1, LHX4, NOC3L, ZFYVE28, C1orf198, STARD3, STK17A, MRPS28, RPL13A, MIPEP, SLIT1, BTN2A2, ZNF653, SH3TC1, SPATA17, AGAP1, SPICE1, GOLM1, GTF2F1, HIBADH, PPP1R12B, TNRC18, AFTPH, PLCL1, FAM174C, KCNH5, CTSC, POU5F1B, MIX23, SMTNL1, ATAD3C, GRXCR1, HSPA1B, RPS27, AP4M1, WSB1, LYPLA1, ZNF614, DPF2, AFF1, S100A2, MNT, SGCG, PKNOX2, SPOUT1, KDM4B, ANHX, KYNU, GAPDH, PDS5A, LRP5, MISFA, ENPP2, NDRG1, AKAP13, GLG1, CCNI, GPC5, ADK, TMBIM6, SHOC2, RORA, RPS11, FAAH2, UNC13C, H4C8, RASAL2, SNX3, PTPRJ, PTBP3, ADPRHL1, PDLIM5, CORO1B, MACO1, C5orf34, FHL2, ZNF592, OPRM1, FGFR2, ZNF317, FOXO3, LIMA1, VEGFA, ACP3, RPL39, MAP6D1, RALGAPA1, LEF1, SEPTIN9, YWHAZ, PTPRT, ALDH1A2, GDA, DPH6, CRYZ, RHOT1, CFAP69, VTI1A, RARS2, PICALM, PLPP3, SYT14, FXR1, SH3TC2, SLC38A11, MTR, EEF1A1, NKX3-1, WWP1, TMPRSS2, TSLIG1, LACTB2, PXDN, PAOX, LPP, SPINK4, TTC6, ARL17B, SVEP1, TMEM120B, REC114, GARRE1, VAX2, LRRC37A, VWA3A, CXADR, TRAPPC6A, NPR2, OMA1, DDX10, NTHL1, DTNB, SLC45A3, RILPL1, C1QTNF12, PRCC, AGXT2, FARS2, LCN12, GRM8, CYP26C1, TMEM161B, CHCHD3, PIGG, COMMD1, KATNIP, TNNT3, PRKCZ, MBNL2, EEFSEC, HPSE2, NME4, RIMS2, IP6K3, FRMPD4, DARS1, SMG5, TK1, YPEL2, ZNF331, NIPBL, NUP205, SIK2, CEP295, SEPTIN11, BTG1, PBX1, TOMM70, FBXO38, ARPC1B, CPNE7, CKS2, PAQR6, LINC02798, NAMPT, FOXA1, EDN3

Column: ncomms13668-s4.xlsx-Data_S3-Unnamed_24
Caption: Supplementary Data 3Fusion Transcripts Identified by Comrad in Subjects C-9, C-12, and C-14
Genes (252): TRIM37, FASN, RPL19, SEC63, PTPRK, TMEM150C, RPN1, LYPD5, ZDHHC16, RPS18, TSLIG2, BASP1, RACK1, PHPT1, ADAMTS17, MARCKSL1, BTG1, POU5F1B, RALGAPA1, NBEAL1, TIAM2, MICU2, AP2A1, PDLIM5, FSIP1, SMG5, TGIF1, NDRG1, MAST2, ANK3, CIRBP, PSMB1, LHPP, SDF4, ZNF395, MAPK9, BTN2A2, DNAJC13, EHBP1, ATP5PB, NLRP6, RPL39, LATS2, BLNK, SERHL2, MORF4L2, TFDP1, RNF19A, CCHCR1, ZNF3, SECISBP2L, LRP5, FSCN1, KYAT1, HAGH, CHAMP1, TTC6, WWP1, LYPLAL1, CCNI, PRORP, ENO1, ACTB, PRPF19, SPDYA, KDM4B, DNMT3A, CALR, PSPN, WDR70, RPL30, ACLY, TIMM10, ZNF638, TPD52, PDE7A, RPL31, PDAP1, GALNT7, RPL36, CPT1A, LRRC37A2, BRCC3, AR, CAB39, RDX, FBXW5, MS4A10, AXIN1, ZNF561, MYO9A, ATP6V1B1, ZNF765, GNPTG, GATA2, RPL26, DTNA, CXADR, P4HA1, ZNF285, ZNF787, SPAG16, GOLM1, TNRC6A, CREB3L1, RFFL, PPP1R13B, BTAF1, SETD5, USP34, STRN, ELL2, SDC1, ANHX, RAB38, ECHS1, APLP2, SCAF8, CNTNAP2, EDN1, ADRM1, PPP1R1B, RER1, RNF216, GDF7, KLK4, STEAP2, GABARAPL2, PAQR6, NUDT4, PIP5K1A, YPEL2, LEO1, UBR2, GPC6, VWA1, RPS27A, CHD6, LYPLA1, COBLL1, FGF3, POU2F1, RBM33, SUPT7L, WDR37, ABLIM2, PRR4, UQCC2, KLK3, SMARCC1, ARPC1B, CEMIP2, GTF3C1, BAIAP2L1, STK39, ERICH2, RNASEH1, ICA1, SMC6, PRSS23, EDF1, P3H4, AFMID, PPDPF, EIF3E, RTN4, UTY, ERG, KANSL1, DIP2A, UBXN6, MRPL15, NAA15, RPLP1, SERF2, DNAH5, PCBP2, RPS6, GPC5, IFI6, CBR4, SHC3, LRATD1, BBX, PDZD8, CPLX1, NIT2, UBE2E3, CUX1, MICAL2, NDUFB9, RPL11, NBPF15, RALGPS2, ZNF207, SPTBN2, HNRNPH1, STT3A, CDC37, ADRB2, RPS11, RPL13A, SGSM2, RAB4A, TACSTD2, MON1B, TSFM, RPS13, ATP8A1, ADAM2, H4C8, UEVLD, MNX1, CNDP1, NUP205, TNFAIP2, LLGL1, ZNF615, PLXNA4, RPL41, ANP32B, NR5A2, DPF2, DCAF4L1, DEGS1, GPR107, YWHAZ, TAX1BP1, OTUD7B, LRRFIP2, RPL3, MIA2, PPP3CA, PLOD1, RGS12, NAA35, CFAP44, PLPP3, SLC4A4, ACBD6, MSMB, MIPOL1, PARL, NUCKS1, DACH1, KLHL27, LAPTM4A, GGPS1, RPS17, PICALM, SLC23A2, GMDS

Column: ncomms13668-s4.xlsx-Data_S3-Unnamed_25
Caption: Supplementary Data 3Fusion Transcripts Identified by Comrad in Subjects C-9, C-12, and C-14
Genes (223): TK1, WDR55, NDFIP1, NAMPT, FOXO3, ALOX12B, ZNF317, ACBD6, RALGAPA1, ACLY, PKNOX2, TRAPPC6A, FRY, MNT, CHCHD3, GLG1, CTSC, TMEM120B, CCNI, PTPRJ, UNC13C, ATAD3C, NME4, YPEL2, RASAL2, SLC45A3, SLIT1, PLPP3, B4GALT4, S100A2, FGFR2, AGXT2, MTR, MRPL33, MICAL2, PRCC, LRRC37A, EDN3, OPRM1, ERICH2, FOXA1, COMMD1, VEGFA, VWA3A, SVEP1, KLHL23, NKX3-1, MIPEP, LPP, C1QTNF12, SYT14, SPINK4, GTPBP4, VAX2, ARPC1B, SP100, TSLIG1, PAQR6, ZNF614, ADK, CYP26C1, MRPS28, TMEM161B, IP6K3, SPICE1, MISFA, ZNF592, RHOT1, PRKCZ, REC114, BTN2A2, TMPRSS2, C1orf162, AGAP1, KLHL11, NDRG1, NIPBL, TSFM, KCNH5, MAST2, GTF2F1, RPS11, RAB38, HPSE2, STK17A, FRMPD4, FAAH2, NAA35, WSB1, DPF2, FZD4, LEF1, MBNL2, RPS27, SLC38A11, PDLIM5, PLCL1, FBXO38, LYPLA1, GRXCR1, LIMA1, SMG5, STARD3, C1orf198, EEF1A1, SIK2, ZNF653, DTNB, PAOX, CYTH3, HIBADH, RPL39, RPL26, GDA, FKBP7, FARS2, LACTB2, SNX3, SH3TC2, TUSC3, MKLN1, C5orf34, RIMS2, CEP295, BZW2, EEFSEC, OMA1, RPL13A, PCNP, PARD6G, ADPRHL1, RAP1B, IL1RAPL2, GOLM1, BTG1, SMTNL1, CRYZ, PLCB3, KATNIP, RPN1, TVP23C-CDRT4, CORO1B, MACO1, KLHL27, CLMP, DCAF4L1, CPNE7, SHOC2, NUP205, ENPP2, CFAP69, AP4M1, EDF1, RARS2, FHL2, PTPRT, DPH6, NPR2, PPP1R12B, SH3TC1, PICALM, LUC7L, HSPA1B, ANHX, TTC6, FXR1, TOMM70, SGCG, ACP3, YWHAZ, SPOUT1, TCEA1, BANK1, TNRC18, DDX10, RORA, PTBP3, AFF1, GPC6, ARL17B, PBX1, GARRE1, FNBP1, MAP6D1, LCN12, PHLDB2, WWP1, PIGG, PXDN, GRM8, GAPDH, AKAP13, ALDH1A2, H4C8, CKS2, TMBIM6, LRP5, ZNF639, KYNU, NOC3L, DARS1, TNNT3, POU5F1B, AFTPH, PHPT1, NTHL1, PDS5A, CXADR, ZFYVE28, KDM4B, C8orf33, RILPL1, SPATA17, ZNF331, ANTXR2, FAM174C, TRIM37, VTI1A, LHX4, MIX23, BMPR1B, GPC5, DDX3X
